Gene lists read by software from the paper's tables and supplementary files (Rummagene). Names were converted to human gene symbols, whatever the organism studied; row order is not kept.

Genes (47): ACLY, ACTB, AMBP, APOF, APOL1, BLVRB, C1R, C1RL, C9, CAST, CD14, CFHR3, CFI, CFL1, COLEC11, CTSD, EIF5A, ENO1, F10, F13B, F2, KRT16, LCP1, LDHB, LYZ, MMRN1, MSN, MST1, PFN1, PGK1, PKM, PMPCA, PNP, POSTN, PRG4, PRSS1, PSMB5, S100A8, SAA4, SELENOP, SPP2, STIP1, TMSB4X, UBE2V1, VNN1, VWF, YWHAE
Column: 12031_2025_2332_MOESM1_ESM.xlsx-Up-regulated-Gene_Name

Genes (50): A1BG, A2M, AK1, ANPEP, APCS, APMAP, APOA1, APOB, APOC1, APOC4, ARR3, AZGP1, BCHE, BTD, CBLL2, CHL1, CLTC, COL6A3, COPS2, CSF1R, ECM1, FCGR3A, GGH, GOT1, GPX3, GSN, HRG, IGFALS, ITGB1, LCAT, LGALS3BP, MRPL19, NCAM1, ORM1, ORM2, PCYOX1, PEBP1, PI16, PLXDC2, PTPA, PTPN4, PVR, QSOX1, SERPINA1, SERPINA4, ST13, TF, TNXB, TRPM7, TTR
Column: 12031_2025_2332_MOESM1_ESM.xlsx-Down-regulated-Gene_Name

Genes (15): ALB, APOE, B2M, CAT, GCLC, GPX3, GSTP1, KRT1, MBL2, PDLIM1, PRDX1, PRDX2, PRDX6, SOD3, TXN
Column: 12031_2025_2332_MOESM2_ESM.xlsx-Sheet1-Gene_Name

Genes (56): BHLHE40, CBX3, CEBPA, CEBPB, CHD1, CREB1, CTCF, CTCFL, E2F1, E2F6, EP300, ETS1, FLI1, FOXA1, GATA1, GATA3, HDAC1, HDAC2, HNF1A, HNF4A, HNF4G, JUN, JUND, KDM5B, MAFF, MAFK, MAX, MAZ, MXI1, MYBL2, MYC, NANOG, NFYA, NFYB, NR2F2, PBX1, PBX3, PHF8, POLR2A, RBBP5, RCOR1, REST, RFX5, SIX5, SP1, SP4, SPI1, STAT3, TAL1, TBP, TFAP2C, USF1, USF2, ZBTB7A, ZNF263, ZNF384
Column: 12031_2025_2332_MOESM3_ESM.xlsx-Sheet1-TF

Paper: PMC11923018
